Paper: PMC9886248
Source: Rummagene, which extracts columns of genes from supplementary tables. Genes are given as human symbols even where the study used another organism, and not in the table's order.

Column: pone.0281060.s003.xlsx-Top_100_EV_proteins_Vesiclepedi-GENE_SYMBOL
Caption: elements (ACTB) as well as enzymes (GAPDH, PKM, PGK1) and ESCRT components (PDCD6IP, TSG101) (**S2 File**)  Comparison proteins in EVs.(XLSX)  Click here for additional data file
Genes (100): A2M, ACLY, ACTB, ACTN1, ACTN4, AHCY, ALB, ALDOA, ANXA1, ANXA11, ANXA2, ANXA5, ANXA6, ANXA7, ATP1A1, BSG, C3, CAP1, CCT2, CCT3, CCT4, CCT6A, CCT8, CD63, CD81, CD9, CDC42, CFL1, CLIC1, CLTC, EEF1A1, EEF2, EIF4A1, ENO1, EZR, FASN, FLNA, FLOT1, FN1, GAPDH, GDI2, GNAI2, GNAS, GNB1, GNB2, GPI, GSN, H4C1, H4C11, H4C12, H4C16, H4C2, H4C4, H4C6, H4C8, H4C9, HSP90AA1, HSP90AB1, HSPA5, HSPA8, IQGAP1, ITGB1, KPNB1, KRT1, KRT10, LDHA, LDHB, LGALS3BP, MSN, MYH9, PDCD6IP, PFN1, PGK1, PKM, PPIA, PRDX1, PRDX2, RAB10, RAB5C, RAB7A, RAC1, RALA, RAN, RAP1B, RHOA, SDCBP, SLC3A2, TCP1, TFRC, TLN1, TPI1, TSG101, TUBB4B, UBA1, VCP, YWHAB, YWHAE, YWHAG, YWHAQ, YWHAZ

Column: pone.0281060.s003.xlsx-DAVID_ID_convesion-From
Caption: elements (ACTB) as well as enzymes (GAPDH, PKM, PGK1) and ESCRT components (PDCD6IP, TSG101) (**S2 File**)  Comparison proteins in EVs.(XLSX)  Click here for additional data file
Genes (91): A2M, ACLY, ACTB, ACTN1, ACTN4, AHCY, ALB, ALDOA, ANXA1, ANXA11, ANXA2, ANXA5, ANXA6, ANXA7, ATP1A1, BSG, C3, CAP1, CCT2, CCT3, CCT4, CCT6A, CCT8, CD63, CD81, CD9, CDC42, CFL1, CLIC1, CLTC, EEF1A1, EEF2, EIF4A1, ENO1, EZR, FASN, FLNA, FLOT1, FN1, GAPDH, GDI2, GNAI2, GNAS, GNB1, GNB2, GPI, GSN, HSP90AA1, HSP90AB1, HSPA5, HSPA8, IQGAP1, ITGB1, KPNB1, KRT1, KRT10, LDHA, LDHB, LGALS3BP, MSN, MYH9, PDCD6IP, PFN1, PGK1, PKM, PPIA, PRDX1, PRDX2, RAB10, RAB5C, RAB7A, RAC1, RALA, RAN, RAP1B, RHOA, SDCBP, SLC3A2, TCP1, TFRC, TLN1, TPI1, TSG101, TUBB4B, UBA1, VCP, YWHAB, YWHAE, YWHAG, YWHAQ, YWHAZ

Column: pone.0281060.s003.xlsx-found_in_Tnms42_cell_EVs-Gene_Symbole
Caption: elements (ACTB) as well as enzymes (GAPDH, PKM, PGK1) and ESCRT components (PDCD6IP, TSG101) (**S2 File**)  Comparison proteins in EVs.(XLSX)  Click here for additional data file
Genes (64): ACLY, ACTB, AHCY, ANXA5, ANXA7, C3, CAP1, CCT2, CCT3, CCT4, CCT6A, CCT8, CD81, CD9, CDC42, CLIC1, CLTC, EEF1A1, EEF2, EIF4A1, ENO1, EZR, FASN, FLOT1, FN1, GAPDH, GDI2, GNAS, GNB1, GNB2, GPI, HSP90AA1, HSP90AB1, HSPA8, IQGAP1, ITGB1, KPNB1, KRT1, KRT10, LDHA, LDHB, MSN, MYH9, PDCD6IP, PGK1, PKM, PPIA, PRDX1, PRDX2, RAB10, RAB5C, RAB7A, RAC1, RAN, RAP1B, SDCBP, TCP1, TPI1, TSG101, UBA1, VCP, YWHAB, YWHAE, YWHAZ
